Source: Rummagene, which extracts columns of genes from supplementary tables. Genes are given as human symbols even where the study used another organism, and not in the table's order.

Genes (12): MT-CO1 RIPK3 MDH1 UQCRC2 SDHB MMP3 RIPK1 MFN2 GAPDH GLS NDUFB8 RIPK2
Column: thnov15p8719s1.pdf-2-Name

Genes (16): HK1 PFKL LDHA PDHA1 GCK LDHC MDH1 GOT1 MDH2 LDHB GAPDH TWIST1 GOT2 ZEB1 PFKM PFKP
Column: thnov15p8719s1.pdf-3-gene

Paper: PMC12439152
